Gene lists read by software from the paper's tables and supplementary files (Rummagene). Names were converted to human gene symbols, whatever the organism studied; row order is not kept.

Genes (9): CENATAC ACLY NPM1 NAT10 TP53 MORC2 SRSF2 PARP1 RACK1
Column: v1.xml-Table_1-Substrate

Paper: PMC13649803
